Gene lists read by software from the paper's tables and supplementary files (Rummagene). Names were converted to human gene symbols, whatever the organism studied; row order is not kept.

Genes (16): SMDT1, MICU1, ATF4, MCU, ALDH1A1, PROM1, LETM1, NANOG, EIF2AK3, SOX9, PSAT1, TXNRD1, MICU2, RCOR1, SLC7A11, SLC8B1
Column: ADVS-13-e07346-s002.xlsx-Supplementary_Table_10-Supplementary_Table_10_Antibodies_used_for_Western_blotting

Paper: PMC13042756
